Gene lists read by software from the paper's tables and supplementary files (Rummagene). Names were converted to human gene symbols, whatever the organism studied; row order is not kept.

Genes (9): CDKN2A, TP53, NOTCH1, EGFR, SOX2, PIK3CA, BRAF, KRAS, ALK
Column: v1.xml-Table_2-Gene

Paper: PMC13605920
